Paper: PMC12381304 (part 4 of 4)
Gene lists read by software from the paper's tables and supplementary files (Rummagene). Names were converted to human gene symbols, whatever the organism studied; row order is not kept.

Column: 41467_2025_63299_MOESM7_ESM.xlsx-PBS_re-sQTL-Supplementary_Data_5c_sQTLs_with_significant_condition_and_genetic_interaction_specific_to_PBS_control
Genes (861): PFKM, ARL2, ZFC3H1, TTLL3, AP3S1, C9orf43, QTRT2, RABL2B, WDR19, SNX16, DENND2B, ERP29, CLEC18A, DDX6, NME6, IRAK1BP1, PHYH, CDADC1, TOX4, SPTAN1, NUP88, BKGD, HNRNPR, ZNF107, IL1R1, PCDH9, ETFA, TTC21A, NARS2, AZIN2, CFI, C2CD3, TNNI3K, NCAPD2, SLC16A9, DNAH11, SFXN4, CC2D2A, UBE3A, ACAN, RIC3, STPG1, GSTT2B, ADPRHL1, ZNF91, DZANK1, TCP11L1, OSGEP, ACTR1A, HOXA3, PPT2, SP100, EVI2A, MAP3K14, MYOZ2, INTS4, RSRP1, DLG5, FAM20C, AJUBA, BDP1, GPBP1L1, MAN2C1, LPP, BOD1L1, LOC730098, NOA1, ACSL3, TANGO2, TMEM230, NUCB1, PNPLA6, PACRGL, BANF1, GPR135, DEF8, ABCC3, FKBP7, EIF6, PIGC, KMT2E, TWSG1, RNF13, NPHP3, DPY19L4, ABCD4, ZNF134, SFI1, RUBCNL, OARD1, BRI3, DTX2, PRRC2A, UROS, ASAH1, HPS5, SPG7, PIGF, ACOT2, DROSHA, LRRC27, LHFPL2, HMGN1, PILRB, PSORS1C1, POLR1E, TGFBR3, SDHAF2, CBS, TBCK, COX6C, ACOT7, HLA-C, PPIP5K1, BIVM, EBPL, WDR76, CHTF8, ATM, LVRN, RPAIN, ZNG1A, FKBP1B, NPR2, PICALM, CPQ, GNA12, PAAF1, FRA10AC1, NUDT21, CSGALNACT1, MLF1, CAPN3, MIER2, TBX18, BCL10, GTF3A, ZNF496, IFT74, FANK1, CD82, GPR155, GSDMB, PAXIP1, PPIE, TRDMT1, SCRN3, ATP8B4, NT5DC3, PYROXD2, ELOVL5, NHERF2, PDGFRB, ZNF333, GFM1, HAAO, IP6K2, CAMLG, PFKL, CTBP2, ZNF610, ODF2L, LGALS8, CREB3L2, NUCB2, NTN4, TRMT10B, ZBTB44, PAPSS2, HDLBP, SMAP1, MRPL11, COQ7, WHAMM, CDK11A, HEATR1, PIEZO1, CLEC18C, COX20, TMEM91, AP4M1, BACH2, DCPS, RNF123, DTWD1, ZNF471, XYLT1, PSAT1, THNSL2, MYO15B, PRH1, LARP1B, ZNF816, RAP1GDS1, INTS12, STEAP3, RPS9, PLEKHG3, ANKRD36, SEH1L, ECT2L, SEC31A, SLC38A9, SKA2, ARSJ, SLC25A39, LIPA, AP3S2, SLIRP, SC5D, ATF7IP2, TRIM4, RHBDF2, FBXL12, THRAP3, ZDHHC6, RIN2, ST7L, SLC35A1, RNH1, ATL3, AVL9, NLRP1, PHLPP2, LRP8, H6PD, EVI5, DPY19L2, OAS1, CTBS, IQCB1, UMAD1, JMJD7-PLA2G4B, CPNE1, TMEM33, MAPK12, PBRM1, FLOT1, BOLA2-SMG1P6, KANSL2, COA8, ELF2, EEF1AKMT2, ANAPC13, RNF24, ZNF875, ZNF761, DEMA1, CDYL, ESF1, RAP1A, SLC6A16, SMYD3, TMEM175, ZMPSTE24, WDR91, PIGQ, BPHL, BNIP2, CASP9, CENPP, TMEM119, TCTN2, MAP3K20, TTC21B, NDUFAF6, ABHD12, CNDP2, MRPL43, VNN2, CCDC66, LMBR1, PDE1A, ZSCAN26, EIF2D, FAM47E, OSBPL5, ETFDH, MVK, YBEY, HLA-B, ZNF552, TPRKB, GOLGA1, SLC17A5, PLXNB2, CYBRD1, EIF4E2, GCC2, C2, U2SURP, SRRT, PIBF1, YIF1B, DYRK4, AS3MT, TPM2, ZDHHC2, PMF1, FAXDC2, FAIM, CYP4V2, MKNK1, PSMG4, TRPS1, NAB1, CLCN7, IHO1, CENPQ, ZNF85, PARP11, RHOC, SIMC1, ATP5MK, ANAPC16, ZNF385B, ZNF266, BORCS5, TBCD, TAGLN, ACSL1, DHX15, CHPT1, SELENOO, AMACR, TESK2, NSUN6, CNTROB, RIMOC1, DCAF1, NOS2, MYH10, SERPINB1, STK4, COX15, NPIPB2, MGST2, FKTN, LITAF, IFNAR2-IL10RB, SLC30A6, RNF212, GTF3C2, THBS4, PPIL2, CRTAC1, CDC25B, KIAA0586, MTNAP1, EPSTI1, PREPL, ROCK2, SENP1, CDK12, COG5, GALNT8, TOM1L2, PIGV, DFFB, MRNIP, PTPN13, TRIP4, SLC66A3, METAP1, VPS53, ZNF117, POLI, TIMM44, IL17RB, ZNF268, CLHC1, ZNF7, TFG, MTG2, PLEKHH2, ZNF283, FAM185A, ITGB8, MTHFR, ELMO2, RFX7, EFCAB13, INPP5E, CRPPA, CEP63, TGOLN2, PIEZO2, IRS2, CEP164, KCNK15, SMPDL3A, EBF1, IFITM1, MAX, ITPR3, GSTO2, POLR3F, TMEM141, DMAC2L, OSTF1, ERAP2, SCYL3, RGS5, FTO, CCPG1, ZBTB35, INPP1, ALG8, CUL9, CD55, RHOU, RAD51C, COA1, RNF146, AK9, GBGT1, TCFL5, TJP1, ARMH4, MALRD1, CCHCR1, FAM227B, FDPS, GUK1, TIPIN, COX14, PRPF18, SLC26A4, DDHD2, GOLGA8N, C6orf89, FAM114A2, EFCAB11, POMT2, TAF4B, MICA, SFMBT1, POFUT3, LRRC61, ADSL, ATP10A, UNK, MDFIC, ZNF273, CEP250, RPH3AL, CCDC92, TMEM87B, KANSL1, NAV1, ANKRD36B, SLC25A37, TPM1, GOLGA8H, ARIH2, MFAP3, SULT1A2, CIAO2A, BLZF1, ZDBF2, AMPD3, DMKN, BOK, BLVRA, SETX, ZFP64, TBC1D19, SPECC1L, NTPCR, CYTL1, RMDN2, DMAC1, TENT4A, ZNF146, ZC3HC1, TBC1D5, ITPA, CEP290, PACSIN3, PLD1, RAB29, NAA16, TPD52L1, MEPCE, PPP1CB, EPDR1, CEP104, ZBTB20, CDC42SE1, DPP7, P2RY6, GALT, SH2B1, NDUFV3, IKZF5, NUDT9, CLCC1, SRBD1, TNFSF4, MLST8, MRPL9, HACD4, GPR84, MARK1, BFSP1, GLDN, TLR6, GLCE, ULK3, NAAA, ARHGDIB, ZNF232, NFE2L1, CHAC2, RWDD3, TRIQK, ANTXR1, FGF7, TMEM255B, FABP3, CCN6, APIP, ANKRD28, WASHC4, PASK, NAP1L1, ORMDL1, CNN2, TFCP2, PKIG, TM2D2, ETNK1, RBKS, STAB1, LPXN, TSPAN9, CENPU, POLL, KRT8, PTCH1, ZNF738, SEC16B, TULP4, TACC3, LYPLAL1, ZNF37A, MGMT, NOL8, SEPTIN10, PRPSAP2, ACSS2, VWA5A, CDC42BPA, CFAP410, ZNF84, BBS9, MED17, PTPRS, PALLD, WDPCP, ITGA1, FER, CDH13, IFT57, ZNF568, SLC29A1, DMPK, PLAAT3, ZNF718, ADAMTSL3, RFT1, CACFD1, PHIP, MATN2, HLA-DPB1, NUP42, ZNF419, TEP1, HSPBAP1, MOK, SETDB2, NFIX, RSU1, RNF144B, YIPF1, ALDH3A2, ADIRF, FAN1, QTMAN, KHDC1, PACC1, SETD4, CHLSN, SLC38A12, GTF2I, STX16, SPATA6, ZNF783, ZNF793, WDR35, POC5, PUS3, ECH1, ADAMTS9, ETAA1, DENND3, DISP1, ZNF577, CARS2, CCNL1, ZNF615, SLC37A2, PHRF1, NUPR1, ABRAXAS1, WASHC3, ACTN1, ZNF391, CAST, USP40, DAB2, SUN1, NIPSNAP3B, NCALD, DRAM2, SLC25A26, ZNF749, PITRM1, LDAF1, TRIM66, ADNP, FBXL2, ARSA, ZNF19, NOD1, TTLL5, SETD9, BOC, ZNF83, ZNF888, SAT2, RCN3, CTNNBL1, SNX4, MST1, DOCK7, ZNF559, SNX19, IFNAR2, ZNF286A, SHMT1, CEP57, CCDC122, GLT8D2, SFXN2, ZNF69, COPB1, DDX43, OMA1, CHEK1, ELP1, OGFOD3, ZMYND12, DCP1B, NRP1, ZNF10, NMRK1, KIF13A, ANG, KMT5A, ENOSF1, HIBADH, NAGA, LMF1, FAM228B, RELCH, PRKD1, RPS2, PHYHD1, MAN1B1, TSPAN10, C1QTNF6, FAM117A, TAMM41, C9orf78, MLLT1, SPAG17, CYP2R1, CEP120, DCUN1D4, CLK3, SPACA9, TAF1D, FLNB, EXOC7, TMBIM1, ZNF880, MGST3, GGPS1, ZNF264, FIP1L1, WDR27, STK32C, TRPT1, GHR, EPHA3, IDH3A, DNM1L, L3MBTL3, TAP1, MZT2A, NTAQ1, CDKL1, ZNF670, CPO, THUMPD3, HIKESHI, RAD51B, PPIL1, PKP4, RBPMS, CUEDC2, ZBTB3, SRSF10, ATOSA, DMXL1, SPOP, CASP8AP2, CPNE3, JAZF1, PCM1, PPFIBP2, ZNF141, HSD17B14, SEC22C, ERICH1, SEC61G, POMZP3, OVCH1, FLOT2, ARL17A, XPO1, LY75, NQO2, CDC16, ERMP1, ZNF438, MPPE1, EEF1AKMT3, ZNF177, FAM20A, CRMP1, USP15, ZNF121, PLA2G12A, HDDC2, WASHC2C, STARD3NL, SGCE, NMRAL1, HECTD1, SH3BGR, ERMAP, SPATA9, RBM25, TTC23, DDAH1, CGREF1, CAPS2, VIRMA, POLR2J2, SLAIN2, HNRNPK, ZNF133, CD8B, VPS13B, PSMD9, TTC12, ZNF844, CASKIN2, GABRB1, TMEM220, EPG5, RBM19, COA6, AIG1, OSBPL6, DOCK5, NSUN2, TSLIG1, TMEM177, C19orf47, CD300C, GSTM4, RAB5A, PDE10A, UCHL3, MMS19, CCDC68, GPANK1, PHLDB1, IFI44L, SENP7, KRI1, MMP14, IQUB, ANKDD1A, AHNAK2, SULT1A1, DDX31, ECRG4, PGPEP1, TMEM14A, SNAP47, TMTC1, BTD, ADSS1, AP2A1, DNAAF19, TMTC4, EYA4, IFI16, TAS2R14, GPATCH1, ZSCAN21, FXYD2, ARL3, CCDC125, MAST2, MEGF10, NREP, PDCD2, PLA2R1, GPAM, SLC36A1, FKBP5, STING1, THEM4, ARL13B, IFI27L1, DMAC2, CCDC14, CFDP1, SLC35D2, SRP14, CFAP70, S100A1, ITPRIPL1, DNAJC24, P3H4, TFRC, TAF8, CABCOCO1, SEC31B, DDX11, ZNF605, MBOAT1, CCNB1IP1, ZNF736, CARD8, TRMT1

Column: 41467_2025_63299_MOESM7_ESM.xlsx-PBS_re-sQTL-Unnamed_1
Genes (857): NUDT9, PFKL, KANSL1, SMAP1, FAM227B, EIF6, CC2D2A, AVL9, CFDP1, ZNF816, ZBTB44, AJUBA, CDADC1, NDUFAF6, MRPL9, TANGO2, SFI1, TMEM91, WASHC2C, TLR6, ALG8, ETFDH, TGFBR3, PACSIN3, BFSP1, ZNF844, ZNF177, SLAIN2, BBS9, CNTROB, TTLL3, GPATCH1, CLEC18C, PIGV, ZNF141, NFE2L1, TMEM87B, MDFIC, BOK, ACOT7, MAN1B1, LARP1B, MVK, TMEM14A, TIMM44, SERPINB1, SFXN4, HMGN1, NIPSNAP3B, GGPS1, RPS9, FAM114A2, MED17, HPS5, STX16, EEF1AKMT2, ITPR3, CASKIN2, UROS, CARS2, ARL3, MOK, HAAO, PALLD, SETDB2, PSAT1, LMBR1, CUEDC2, NUDT21, ATP8B4, ADPRHL1, P3H4, MMP14, DROSHA, LITAF, TAP1, HOXA3, TBX18, PLA2G12A, CLEC18A, ACSL3, SLC6A16, ZSCAN26, POLL, RUBCNL, BLZF1, C1QTNF6, ANKRD36, LPP, SPTAN1, RSU1, DCP1B, KANSL2, DMAC2, INTS4, TRPS1, DPP7, DNAJC24, OARD1, P2RY6, XYLT1, MFAP3, TRMT1, ERMP1, CUL9, WDR35, TMEM255B, ARL13B, RHOU, ERICH1, EXOC7, ROCK2, ULK3, COX20, RHOC, GPAM, CYP4V2, CEP104, THRAP3, COPB1, ZNF85, CLK3, ST7L, TTC12, WDPCP, NDUFV3, AP4M1, CNDP2, CCDC122, SIMC1, ETFA, NOS2, ALDH3A2, GTF3C2, CABCOCO1, FAM20A, LIPA, STEAP3, TMEM177, TCP11L1, YIPF1, EEF1AKMT3, ZNF615, ZNF133, ADNP, PSORS1C1, TNFSF4, IFNAR2-IL10RB, SENP1, DAB2, RMDN2, EIF2D, PLXNB2, ABHD12, TFG, SPATA6, PIGF, SNX19, DMAC1, SEC31A, BANF1, ANG, CYBRD1, ACSS2, TTLL5, ANKDD1A, STARD3NL, HDLBP, ITPA, FIP1L1, HEATR1, ZMPSTE24, C2CD3, KCNK15, NOL8, SHMT1, DEMA1, PHLDB1, PICALM, SLC35A1, TIPIN, CEP63, PIGC, ZNF107, PRH1, DTX2, CRMP1, YIF1B, OMA1, CGREF1, FAIM, ZNF875, CPQ, MEGF10, ZNF84, MZT2A, PIBF1, SRRT, HNRNPK, NMRAL1, ZNF568, CCNB1IP1, LPXN, NSUN6, NAA16, CHAC2, SNX16, IFI27L1, CCN6, TOX4, ZNF273, BOD1L1, CDKL1, CEP250, NAP1L1, NPHP3, SKA2, ZNF19, ADAMTSL3, CLCC1, MST1, SLC25A26, IFT57, SELENOO, RGS5, SEC22C, SLC35D2, ABCC3, NAAA, DCAF1, NAV1, SRBD1, RNF146, STAB1, ZNF738, METAP1, FGF7, FKTN, CCNL1, ATOSA, RAB29, ZNF69, FRA10AC1, PHLPP2, TFRC, TMEM220, KHDC1, CCDC68, ADSS1, RELCH, MYOZ2, TULP4, WDR19, ITPRIPL1, ERP29, ERAP2, GUK1, CAPS2, EFCAB13, BKGD, SEC16B, CD55, NQO2, FXYD2, GTF2I, MBOAT1, PREPL, GPBP1L1, LY75, ZNF718, TMTC4, WASHC4, FLOT1, TACC3, HIBADH, SLC29A1, COG5, NUCB1, MICA, IFI44L, ZBTB20, HNRNPR, SPACA9, GABRB1, KRI1, CYP2R1, HECTD1, ATF7IP2, PPIL2, ARSJ, DPY19L4, CEP120, ADSL, CDK12, GOLGA8N, PRPSAP2, ZNF888, ETAA1, PLA2R1, TOM1L2, CPNE3, TFCP2, DDAH1, EIF4E2, CYTL1, MALRD1, SETD4, LYPLAL1, ITGA1, ECRG4, MEPCE, YBEY, CD82, NTPCR, CPO, POLR1E, DENND2B, CRTAC1, SLC16A9, MRNIP, HLA-DPB1, INPP5E, SGCE, PHIP, DDX6, ZNF266, ATL3, ACTR1A, MYH10, IFI16, IDH3A, GNA12, TTC21B, DMXL1, ZNF7, TRIM66, PACRGL, RFX7, PBRM1, ATP5MK, NME6, LGALS8, MTG2, ZDHHC6, GLT8D2, NRP1, MTHFR, AIG1, CHTF8, NTAQ1, EVI5, EYA4, EPHA3, OSTF1, TAGLN, INPP1, RNF24, BCL10, CAPN3, DDX31, FLNB, PAXIP1, FTO, GALT, RPS2, SPG7, MLST8, CEP290, SEC31B, RHBDF2, GPR84, SDHAF2, IFNAR2, GCC2, ODF2L, TMEM230, NHERF2, TBC1D5, EPG5, TRIM4, NOD1, DNM1L, MGMT, WHAMM, KIAA0586, RABL2B, SETX, POFUT3, DZANK1, NREP, SEH1L, CTBS, PKIG, CCDC125, PHRF1, THBS4, FABP3, AMACR, NUP88, BDP1, ATM, SP100, MAX, POMZP3, WASHC3, TGOLN2, SLC38A9, BTD, PASK, LVRN, EPDR1, ZNF749, ZNF91, RIN2, ZNF121, KMT2E, NLRP1, SLC17A5, GSDMB, LOC730098, DTWD1, H6PD, ECT2L, SNX4, ZNF264, SPECC1L, GPR135, CCDC92, NARS2, RSRP1, COX6C, OVCH1, JAZF1, SFXN2, SC5D, AS3MT, ANKRD36B, PLD1, TMEM141, GLDN, ZDBF2, MARK1, MTNAP1, THEM4, ADAMTS9, MIER2, NSUN2, STPG1, IRS2, GSTM4, DYRK4, PNPLA6, TRIP4, FAM228B, ABRAXAS1, DOCK5, AK9, EBF1, LHFPL2, ACTN1, NAB1, PILRB, POMT2, PLEKHG3, RWDD3, PKP4, ATP10A, KIF13A, POLI, ZSCAN21, BLVRA, ZNF496, PIGQ, NT5DC3, USP15, RBM25, ZFC3H1, LRRC61, IKZF5, NPR2, BIVM, SULT1A2, IP6K2, CDH13, RAP1A, GFM1, AP3S1, OGFOD3, NTN4, TAMM41, APIP, TMEM33, DOCK7, CHLSN, COQ7, NCAPD2, QTMAN, POLR2J2, DCPS, C19orf47, NPIPB2, SNAP47, CFAP70, NAGA, DCUN1D4, PCDH9, TMTC1, ARL17A, RBKS, UBE3A, FLOT2, PTPRS, CACFD1, THNSL2, CDC16, DNAH11, SMYD3, CARD8, MAN2C1, SPAG17, CLHC1, CENPU, JMJD7-PLA2G4B, EBPL, ANAPC13, DMPK, U2SURP, FAXDC2, RAB5A, EFCAB11, SUN1, IL1R1, ZNF670, SENP7, ERMAP, CDK11A, FAM20C, PPIE, RFT1, DHX15, DDHD2, ZBTB35, SRSF10, TAF8, ASAH1, TSPAN9, BORCS5, ZNF559, THUMPD3, MKNK1, FANK1, PFKM, MLLT1, TPD52L1, SCRN3, ORMDL1, PCM1, RBM19, VNN2, CEP57, IQCB1, EVI2A, PPIL1, SLC25A37, PGPEP1, RNF144B, FBXL2, GOLGA8H, ACSL1, STING1, LDAF1, ANKRD28, RPAIN, TPM1, ARHGDIB, RAD51C, CFI, PDGFRB, ZNF783, TENT4A, DFFB, TESK2, AMPD3, CDC42SE1, SMPDL3A, ZNF610, CCDC66, ZFP64, TCTN2, PARP11, PHYH, ZNF438, GSTT2B, WDR76, LMF1, TRIQK, SH3BGR, DISP1, IQUB, BOC, CFAP410, CPNE1, IFITM1, PLAAT3, GPANK1, PTCH1, ZDHHC2, TTC23, NUPR1, ITGB8, PDE10A, PACC1, RNF123, TAF4B, DDX11, VWA5A, ARL2, PYROXD2, CHEK1, XPO1, C9orf43, C2, FDPS, WDR27, CDYL, SETD9, ETNK1, ZC3HC1, SPOP, ZNF134, ZNF10, ARIH2, RCN3, RIC3, IHO1, RNF212, SLC30A6, LRP8, ZNF268, ZNF880, CCHCR1, S100A1, PTPN13, ARSA, PRPF18, DMAC2L, CHPT1, UNK, STK4, PIEZO1, PDCD2, PRRC2A, OAS1, TWSG1, WDR91, IL17RB, CASP9, PPIP5K1, CENPP, IRAK1BP1, CSGALNACT1, TPM2, GLCE, SH2B1, FAM47E, QTRT2, PAPSS2, CASP8AP2, ACOT2, ZMYND12, ADIRF, ELF2, C6orf89, SLC66A3, MAP3K14, TNNI3K, PHYHD1, HDDC2, TMEM119, TMEM175, ZNF391, HLA-C, ELP1, PMF1, MRPL43, PITRM1, FKBP1B, ANAPC16, PPP1CB, FAM185A, MAP3K20, GSTO2, PSMD9, TRMT10B, SAT2, VIRMA, PDE1A, ZNF232, ECH1, COX14, SPATA9, TAF1D, DMKN, USP40, KMT5A, ZNF283, ARMH4, OSBPL6, ZNF333, FKBP5, GBGT1, DENND3, RNF13, RNH1, SEPTIN10, ELOVL5, HIKESHI, CDC25B, AP2A1, NFIX, TCFL5, RIMOC1, MRPL11, TJP1, ZNF385B, SEC61G, HLA-B, PAAF1, FER, ANTXR1, IFT74, CD8B, RAP1GDS1, ZNF761, ZNF286A, HSPBAP1, ELMO2, MLF1, VPS13B, ZNF471, CTNNBL1, PIEZO2, ZNF736, GALNT8, CCDC14, SULT1A1, ZNF37A, SLC25A39, UCHL3, COA1, C9orf78, FAN1, PUS3, CCPG1, UMAD1, COA8, BACH2, GOLGA1, NUCB2, TRPT1, AZIN2, GHR, MGST3, FBXL12, PPT2, TBCD, TPRKB, DRAM2, GPR155, NMRK1, DPY19L2, CENPQ, VPS53, CD300C, COA6, BPHL, OSGEP, BRI3, ABCD4, ZNF552, NUP42, DEF8, RBPMS, SLC38A12, TTC21A, CEP164, TMBIM1, CRPPA, PRKD1, CDC42BPA, ZNF793, MPPE1, RAD51B, CREB3L2, ZNF83, PLEKHH2, NCALD, AP3S2, CNN2, ZNF419, DNAAF19, FKBP7, SLC36A1, MGST2, SFMBT1, DLG5, NOA1, TSLIG1, HSD17B14, AHNAK2, INTS12, LRRC27, PSMG4, TRDMT1, RPH3AL, SLC26A4, MATN2, ZNF605, TSPAN10, ZNF146, TBC1D19, EPSTI1, DDX43, ENOSF1, ESF1, PPFIBP2, ZNF577, COX15, L3MBTL3, SCYL3, MAPK12, MYO15B, OSBPL5, CIAO2A, MAST2, GTF3A, SLC37A2, POC5, ZNG1A, TEP1, CAMLG, ACAN, CTBP2, BNIP2, TBCK, FAM117A, HACD4, MMS19, TM2D2, CBS, SRP14, STK32C, CLCN7, SLIRP, ZBTB3, POLR3F, KRT8

Column: 41467_2025_63299_MOESM7_ESM.xlsx-FN-f_re-sQTL-Supplementary_Data_5d_sQTLs_with_significant_condition_and_genetic_interaction_specific_to_FN-f_stimulation; 41467_2025_63299_MOESM7_ESM.xlsx-FN-f_re-sQTL-Unnamed_1
Genes (514): DBF4, ACADM, ENTPD6, TTLL3, NAALADL2, IFNAR2, MRPL43, SEPTIN9, PFKL, MCTP2, SLCO3A1, DDX41, ARL6IP6, ABCC4, CPAP, PARP12, FAT1, TP53BP2, TGIF1, CYB5R3, RPS2, ADIPOR1, ESPL1, KIAA0040, MRPL18, ELF3, CYP24A1, BARX2, CD82, TTC3, SYNJ2, ESR1, PRCP, TPD52L1, HACD4, VSTM4, COG6, CATSPERE, CBFA2T2, MSTO1, PAX8, WDR11, DUSP11, TLR2, SMPD2, BOC, PAPSS1, TGFB3, IFI44L, NDUFS3, P3H4, NGEF, TIMM10, DRAM1, TTC12, MYO5B, SDR39U1, PRRC2C, SZT2, SLC35A5, NMRK1, PSORS1C1, N4BP2L1, SEC13, SPATA22, NAB1, GPR161, CLEC2D, MAN1B1, ZKSCAN1, PHLDB1, ASB1, ALS2, PSMD7, VMA12, ATL2, CYREN, NSUN2, ZNF397, UGGT1, NADSYN1, ARFIP1, ABCC3, COG3, ATG7, BET1L, AMPD2, CSRNP1, SRFBP1, THBS3, FAIM, MRPS35, UBR4, RHOQ, MNMIP1, PHF21A, SETD4, MECOM, SPTBN1, LPP, DICER1, ASPH, BIVM, HYCC1, TAB2, GLCE, CDC42, PTK2, BDKRB2, RIPK2, ATP5MK, SCMH1, STX2, ZFPM2, DTWD1, CDH23, SPOP, KLHL24, HLA-C, THBS2, RABGEF1, ASAH1, GSAP, AP2S1, PSMB9, STEAP2, CHPF2, FDPS, HAAO, TRIP10, F5, CABCOCO1, MCM3AP, ADORA2A, RAP1GDS1, CEP250, GRAMD1A, USP20, ST6GALNAC6, NEDD1, PLA2R1, CALD1, BTN2A2, CAMTA1, TIPIN, MTMR7, HPS5, MINDY1, UROS, CHKB, EFCAB13, CTBS, RASA3, ZMPSTE24, SAA2-SAA4, CSGALNACT1, KCNK5, DTX2, PPP1R14C, PTGFR, MDFIC, FBXW8, NSF, GLUD1, TDP2, LHFPL2, SKIC3, SHF, CASP7, DENND2D, BOK, LRMDA, TESK2, HADH, HLA-B, NDUFAF1, BTN3A1, CTSD, SNX25, SLC11A2, ARL13B, BACH1, WDPCP, MTCL1, ABCA5, ARSJ, TRAF1, BCAS3, UPB1, ALDH3A2, GCC2, GSTT2B, FHDC1, LMAN2L, CCDC50, IKBKE, DCTN4, EFHB, CDNF, IL36B, ACAN, DZANK1, PLGRKT, DGKH, STING1, TKFC, MGRN1, RFX8, MAEA, CERS5, LPCAT1, URGCP, EBF1, SCRN3, INPP4B, PITRM1, CFL2, LSS, CEP44, IL7R, HOXA5, ENDOV, ZNF793, SLC25A26, IFNAR2-IL10RB, GORASP2, CTBP1, MPP3, WDR19, RNF6, ZP3, SERPINB1, AKAP11, CPED1, SLC35F6, MPPE1, DHX32, ZNF266, ELOC, DENND3, SIPA1L2, PMS2, TMBIM1, SLC25A37, PIGN, CTBP2, POM121, UBE2J2, FKTN, MRPL11, MAPK8IP3, ITGB8, ERAP1, TCAF2, CYP3A5, PARP14, HELQ, GBP3, SLC44A2, ADIPOR2, CTH, KPNA1, PLSCR1, AS3MT, FAM13A, SGTB, MAPK8, CLP1, CENATAC, CENPU, DYRK3, MMS19, TMEM230, PDGFRB, PLEKHG3, MEGF10, RPLP2, RASSF8, ABR, STARD13, BCL2A1, CCDC93, WASHC4, AKAP13, TRIM4, PID1, RAPGEF2, UBE4A, CCDC141, FCRLA, FAM228B, NUP88, RNF144B, C1GALT1, SLC30A6, KANSL2, LPXN, RFTN2, EP400, RND1, DPH6, USP33, ANKDD1A, IFI27, KLHDC3, ZNF428, ELOVL7, SUN1, PPP1CB, CCDC82, KIAA0586, ERAP2, UAP1, NGF, PYM1, ARHGAP32, RHOC, WASHC2A, HMBS, ITPR3, SS18, DCPH1, TRPC4AP, CYB5R2, GTF3A, WAC, COA6, NMI, CCDC122, SLC13A3, SP3, SNX4, SAT2, ITGA1, SPART, OLA1, FUOM, POLR2J2, PARL, GCH1, SULF2, CDC7, SULT1A1, CDKL1, AGBL3, DDAH1, PSMA4, DAAM1, GALNT8, SEC23B, CANT1, CCDC92, GCOM1, KDM5B, COX14, NARS2, GPX8, MCC, PRR16, NPIPB13, ZNF765, ACSL3, GUCD1, COL11A2, PIK3IP1, APOL1, POMZP3, TNIP1, PHIP, AEN, RCBTB1, ROS1, SCAMP1, PSD3, TMUB2, DMKN, PNKP, C2CD2, KANK1, TDG, SMCHD1, STX1A, IL17RB, RND3, CLIC5, PDXK, S100A1, NUCB2, CNIH4, ARID1B, SPECC1L, SOD2, PRKRIP1, PRKD3, ADTRP, XPNPEP3, INTU, GHR, TMEM237, PRH1, ATXN2, RNF216, ELMO2, THUMPD3, BATF, AURKA, BPGM, THAP6, MST1, CHST15, TNFAIP2, LGALS8, SYNE1, OAS1, QPCTL, WFDC3, PPFIBP2, TPGS2, DNAJA3, STAT6, MIB2, SULT1A2, FBXO9, DEMA1, AKR1B15, CCDC149, CCHCR1, SERPINI2, CFLAR, NRDE2, FANCA, VNN2, IFI44, ARHGAP24, ERCC6L2, CEP57, SUN2, TMEM175, OVCH1, WASF3, SLC67A1, NADK2, SNX16, GRB10, FBLN5, RBM23, GFM1, AP3S1, DOC2B, PRRC2B, DDX11, UNKL, ZNF217, GRK5, SBF2, TBC1D22B, USP12, RHBDF2, MGST3, PLXNB1, GALNT9, ZNF391, HEATR5A, MAX, SNW1, ANK3, LIG3, NIBAN1, LOXL2, ADAMTSL3, IFT46, MBD2, AP3S2, RPL17-C18orf32, AHNAK, ZNF69, FAH, PIGV, CRPPA, ELP1, PMF1, GOLGA1, FHIP1A, NIPSNAP2, APIP, UNC119B, HNMT, SLC39A14, PGAP2, SLC43A3, ALPK3, EML4, DNAAF5, FGF7, BCL9L, TGFBR3, NOS2, ALG11, CHEK2, TTC23, APOL2, NPDC1, IL10RB, RETREG1, SFXN4, PRG4, S100A13, NUPR1, GOLGA3, NDUFA9, PM20D2, CTNNB1, COQ7, PREPL

Column: 41467_2025_63299_MOESM8_ESM.xlsx-PBS_RBP_enrichment-Unnamed_4
Genes (120): NONO, U2AF1, SF3B4, PUM1, IGF2BP2, WDR3, TAF15, DDX42, SRSF9, DDX52, KHDRBS1, TARDBP, MATR3, ZNF622, DDX21, DKC1, RO60, U2AF2, SRSF1, YBX3, IGF2BP1, BCCIP, SRSF7, GRSF1, HNRNPUL1, SF3A3, NOLC1, CPSF6, PRPF8, PABPN1, LIN28B, PCBP2, CSTF2, QKI, ZC3H11A, KHSRP, DDX51, NOL12, PCBP1, PPIG, FXR2, TIAL1, AKAP1, CPEB4, EFTUD2, RBM22, XPO5, FASTKD2, SBDS, PRPF4, YWHAG, TIA1, AATF, GEMIN5, HNRNPM, EIF4G2, SF3B1, EWSR1, HNRNPC, DDX55, ILF3, DDX24, LSM11, IGF2BP3, GPKOW, PPIL4, DDX3X, G3BP1, HNRNPU, ZRANB2, STAU2, CDC40, HLTF, FXR1, SSB, PUS1, LARP4, GNL3, DROSHA, WDR43, EIF3G, SMNDC1, UTP18, RBM5, FASTKD4, SAFB, HNRNPL, EIF3H, AQR, PTBP1, NCBP2, UCHL5, NSUN2, SUPV3L1, CSTF2T, DGCR8, DDX6, SAFB2, TRA2A, DDX43, SND1, BUD13, PABPC4, SLTM, FMR1, RPS11, LARP7, SUGP2, RBM15, FKBP4, METAP2, EXOSC5, NIP7, HNRNPA1, EIF3D, PUM2, APOBEC3C, FAM120A, DHX30, UTP3

Column: 41467_2025_63299_MOESM8_ESM.xlsx-FN-f_RBP_enrichment-Unnamed_4
Genes (116): IGF2BP1, HNRNPL, PUM1, ILF3, FXR2, NSUN2, SRSF1, FAM120A, CSTF2, SND1, G3BP1, IGF2BP3, SF3B4, DDX51, SUGP2, CDC40, ZNF622, RBM5, DGCR8, ZRANB2, BCCIP, YBX3, DDX24, PCBP2, SRSF7, DDX6, SAFB2, FXR1, PUM2, BUD13, PCBP1, U2AF1, U2AF2, SSB, APOBEC3C, PTBP1, PPIG, NIP7, CSTF2T, UCHL5, RBM22, PABPN1, RPS11, TAF15, PABPC4, DDX21, FASTKD4, EWSR1, EIF3H, GRSF1, ZC3H11A, IGF2BP2, HLTF, UTP18, NONO, LARP4, LSM11, HNRNPUL1, FKBP4, MATR3, DDX52, TARDBP, SAFB, HNRNPM, NCBP2, TRA2A, TIA1, SF3A3, WDR43, EIF3D, NOLC1, FASTKD2, SLTM, LARP7, SF3B1, YWHAG, DDX42, GNL3, SUPV3L1, AATF, SRSF9, DDX55, HNRNPC, LIN28B, XPO5, STAU2, QKI, EFTUD2, PRPF8, EXOSC5, KHDRBS1, EIF3G, UTP3, PPIL4, DKC1, DROSHA, PUS1, GEMIN5, METAP2, RO60, HNRNPA1, AQR, KHSRP, DDX3X, DHX30, SMNDC1, WDR3, TIAL1, GPKOW, AKAP1, CPSF6, RBM15, EIF4G2, PRPF4, HNRNPU, FMR1

Column: 41467_2025_63299_MOESM8_ESM.xlsx-sQTL_RBP_sig_correlation-Unnamed_1
Genes (166): THBS3, ERP29, TEFM, NUDT9, LITAF, PAPSS1, PKP4, CYSTM1, NDUFA10, COX20, SLC67A1, COL10A1, LAMTOR4, ZNF146, MICA, WDR27, NOC2L, CANX, HNRNPK, ZNF266, CCDC91, SLC39A14, DHRS4, STING1, THUMPD3, LYPLAL1, AMPD3, MAP3K20, BTN3A1, LEPROT, RPS6KB2, MED17, NAB1, MCC, GSAP, RNPS1, TM9SF3, PIH1D1, SRP14, MED4, TMEM63A, SCMH1, FAM114A2, PDXDC1, CCDC90B, SLC25A37, ADGRG6, SULT1C4, TAF6, SP3, TPM2, BAG6, TNFRSF1A, MRPL43, NQO2, APOL2, AKR1C2, SEC22C, ELP2, PARP14, CD55, WAC, PITRM1, SEC31A, SH3BP2, RAP1A, ATP5MK, IL10RB, PIGP, TOX4, UBE3B, ZBTB1, SEC13, TGFBR3, ADD1, COX14, UROS, CALCOCO2, NUMA1, CNOT2, AKR1A1, HDLBP, CTDSP2, ERLEC1, PRMT1, CNDP2, LRRFIP2, POMZP3, EFCAB14, IFNAR2, SLC35G2, PCYT1A, UQCRH, SDC4, PICALM, ANXA6, EML4, GLMP, FLCN, BKGD, ASCC1, ATM, PAM, VAMP3, ZFAND1, COPB1, ITGAV, RHOC, PREPL, TBC1D1, IFITM1, SOD2, SUN1, RAB29, FNTB, STAT6, SLC43A3, CCDC82, CTBS, CYP2R1, KPNA1, CAB39L, BCAT1, MED31, EXOC7, CALU, YAP1, NFE2L2, ADAM15, ZBTB38, ZDHHC4, IL17RC, RNH1, POFUT2, C1QTNF6, TRIM13, ZNF10, ATP5MC1, ZBTB35, PYGB, SAT2, WARS1, RAPGEF2, MADD, NUP88, PEX2, TIMMDC1, ZNF561, WSB1, ZNF761, USP14, HBP1, WDR11, CYGB, AOPEP, RBIS, NSFL1C, ETS2, BNIP2, ADK, PLD1, COA1, SMIM7, RNF8, AP3S1, HPS4

Column: 41467_2025_63299_MOESM9_ESM.xlsx-PBS_coloc-sQTL_colocalization_with_GWAS_signals
Genes (11): GCAT, ARL6IP4, HMGN1, WWP2, MPHOSPH9, RNF144B, HLA-DPB1, GLT8D1, HLA-DPA1, PBRM1, COLGALT2

Column: 41467_2025_63299_MOESM9_ESM.xlsx-FN-f_coloc-sQTL_colocalization_with_GWAS_signals
Genes (7): ARL6IP4, RNF144B, NT5DC2, GCAT, HLA-DPA1, HLA-DPB1, PBRM1
